Paper: PMC9019091 (part 1 of 2)
Gene lists read by software from the paper's tables and supplementary files (Rummagene). Names were converted to human gene symbols, whatever the organism studied; row order is not kept.

Column: 41467_2022_29577_MOESM5_ESM.xlsx-Mutaion_frequencies-Unnamed_0
Caption: arm-level deleted chromosomal regions in our cohort were 3p (83%), 14q (44%), and 9q (**2**)  Supplementary Data 2
Genes (20): ADGRV1, BAP1, CENPF, CSMD2, CSMD3, DDIAS, FBN1, FSIP2, KDM5C, LRP1B, LRTM3, MTOR, NBPF9, NEB, PBRM1, PCLO, SETD2, USH2A, VHL, XIRP2

Column: 41467_2022_29577_MOESM5_ESM.xlsx-mutation_matrix-Symbol; 41467_2022_29577_MOESM5_ESM.xlsx-mutation_OS-Unnamed_0
Caption: arm-level deleted chromosomal regions in our cohort were 3p (83%), 14q (44%), and 9q (**2**)  Supplementary Data 2
Genes (169): A2M, ABCA13, ABL1, ADGRE1, ADGRG4, ADGRV1, AHNAK, AKAP13, AKAP9, ANAPC1, ANK2, ANKRD12, APOB, ARAP2, ARID1A, ARID1B, ASPM, ATM, ATP2A3, ATRX, BAP1, BCL9, BRCA2, BRWD1, C5, CACNA1G, CACNA1I, CACNA1S, CELSR2, CENPF, CEP128, CFAP54, CIC, CKAP5, CMYA5, CNTRL, COL12A1, COL4A4, COL6A3, COL6A6, CSMD2, CSMD3, CT45A9, CTNNA3, DDIAS, DNAH11, DNAH17, DNAH2, DNAH5, DNAH6, DNAH8, DNHD1, DOCK10, DSCAM, DST, DYNC2H1, EYS, F5, FAT1, FAT2, FBN1, FLG, FLG2, FNDC1, FRAS1, FSIP2, GOLGB1, GON4L, GTF3C4, HERC1, HUWE1, IGFN1, ITSN1, KDM5C, KMT2C, KMT2D, LAMA2, LRP1B, LRRK2, LRTM3, LY75, LYST, MACF1, MAP1B, MAST4, MDN1, MORC1, MPDZ, MTOR, MUC12, MUC17, MUC5B, MXRA5, MYH1, MYH2, MYH9, MYLK, NBPF9, NEB, NKD1, NRDC, NRXN3, NT5C3A, NUMA1, OBSCN, OR4A5, OR4E2, PARP4, PBRM1, PCDH17, PCDHB3, PCLO, PCNT, PHLPP1, PKHD1L1, PLEC, PPP1R3A, PTEN, RELN, REV3L, ROS1, RYR3, SACS, SCAF8, SETD2, SI, SMARCA1, SMG1, SNAP91, SON, SPTA1, SPTBN5, SRCAP, SRRM2, SYNE1, SYNE2, TASOR2, TENM3, TET1, TET2, TNRC6B, TNS1, TPTE, TRAPPC8, TRPC7, TRPM6, TTC3, UBR1, UBR4, UGT2B28, UNC80, USH2A, USP31, UTP20, UTRN, VCAN, VHL, VPS13B, VWDE, WDR87, XIRP2, XPO4, XRN1, ZAN, ZNF208, ZNF469, ZNF701, ZNF717, ZNG1E

Column: 41467_2022_29577_MOESM5_ESM.xlsx-3p_correlated_proteins-Unnamed_0
Caption: arm-level deleted chromosomal regions in our cohort were 3p (83%), 14q (44%), and 9q (**2**)  Supplementary Data 2
Genes (1408): A1CF, AASS, ABAT, ABCB6, ABCC3, ABHD10, ABHD6, ABLIM3, ACAA2, ACAD11, ACAD9, ACADL, ACADM, ACADSB, ACP1, ACSL1, ACSM2A, ACSM2B, ACTR10, ACTR1A, ACTR1B, ACTR5, ACY3, ACYP1, ADAM9, ADGRG1, ADH5, ADIRF, ADNP, ADO, ADSL, ADSS1, AFAP1L1, AFAP1L2, AFDN, AFMID, AFTPH, AGAP1, AGL, AGMAT, AGO1, AGO3, AGPAT3, AGRN, AGTRAP, AHCTF1, AHCYL1, AHCYL2, AHDC1, AIP, AKAP1, AKAP12, AKAP9, AKR7A2, AKR7A3, AKT3, AKTIP, ALAD, ALCAM, ALDH1A1, ALDH1L1, ALDH3A2, ALDH4A1, ALDH6A1, ALDH7A1, ALDH9A1, ALKBH4, ALPL, AMDHD2, AMN, AMPD2, ANAPC1, ANAPC13, ANK3, ANKRD49, ANKS1A, ANO6, ANP32E, ANXA13, ANXA4, AOX1, AP1G1, AP1M1, AP1S1, AP1S3, AP2B1, AP3D1, AP3M2, APEX1, API5, APOA2, APOE, APOL1, APP, AQR, ARB2A, ARFGAP2, ARFIP2, ARFRP1, ARHGAP24, ARHGAP5, ARHGAP9, ARHGEF10L, ARHGEF12, ARHGEF15, ARHGEF16, ARHGEF17, ARHGEF28, ARHGEF37, ARHGEF40, ARHGEF7, ARL15, ARL3, ARL6, ARMC10, ARMC8, ARVCF, AS3MT, ASAH1, ASMTL, ASPA, ASPH, ASRGL1, ATE1, ATG2B, ATG5, ATM, ATP11A, ATP1B1, ATP2C1, ATP5MF, ATP5MG, ATP5PB, ATP6V1A, ATP6V1B2, ATP6V1F, ATP6V1G1, ATP6V1H, ATXN2, ATXN3, B3GLCT, BABAM1, BACC1, BAG3, BANF1, BBOX1, BCAM, BCCIP, BCL10, BDH2, BHMT, BHMT2, BIN3, BIRC6, BLMH, BOLA1, BPHL, BRCC3, BROX, C11orf68, C17orf75, C1QB, C1QC, C1R, C1RL, C1S, C1orf50, C2CD5, C3, C4BPA, C4orf33, C5, C6, C7, C8A, C8B, C8G, C8orf82, C9, CALCOCO2, CAMSAP1, CAMSAP3, CAP2, CAPN1, CAPNS1, CARD8, CARMIL1, CASKIN2, CASP3, CASP6, CASP7, CAV1, CAVIN2, CBLL1, CC2D1B, CCAR1, CCDC88A, CCDC91, CCNH, CD14, CD2AP, CD36, CDC23, CDC37, CDC40, CDC42BPA, CDC5L, CDH13, CDH2, CDH5, CDH6, CDIPT, CDKN1B, CDKN2AIP, CDS1, CELSR1, CENPV, CEP135, CEP43, CERS4, CFDP1, CFH, CFHR5, CFI, CHDH, CHLSN, CHM, CHMP1B, CHP1, CHTOP, CIAO3, CIAPIN1, CIC, CINP, CKB, CLASP1, CLDN2, CLDN3, CLIC4, CLINT1, CLMN, CLN8, CLPX, CLRN3, CLTC, CLU, CMBL, CMIP, CMTR1, CNDP2, CNKSR3, CNNM3, CNOT10, CNOT6L, CNOT9, COASY, COBLL1, COG5, COG8, COL4A1, COL5A1, COMMD3, COMMD5, COMMD9, COPA, COPB1, COPG1, COPS5, COPS6, COQ6, CORO1A, COX6C, COX7A1, CP, CPB2, CPEB4, CPNE8, CRADD, CREB1, CRIP2, CROCC, CRYAB, CRYL1, CRYM, CRYZ, CSNK1A1, CSNK1D, CSTF2T, CTBP2, CTH, CTNNA1, CTNND1, CTR9, CUBN, CUL1, CUL3, CUL5, CUTA, CWC22, CWF19L1, CYB5R3, CYGB, CYP27A1, CYP2J2, DAB2, DAG1, DARS1, DAZAP1, DBT, DCPS, DCTN1, DCTN5, DCTN6, DCUN1D5, DDAH1, DDB1, DDB2, DDC, DDHD2, DDT, DDX1, DDX18, DDX19B, DECR2, DEK, DENND4C, DEPTOR, DFFA, DGLUCY, DHRS1, DHRS3, DHTKD1, DHX37, DHX38, DHX9, DIAPH1, DIAPH2, DIP2A, DIP2B, DIP2C, DIS3L2, DLG3, DMAP1, DMGDH, DMTN, DNAJB2, DNAJB4, DNAJC11, DNMBP, DNPEP, DNPH1, DOCK1, DOCK6, DOK3, DOLK, DPCD, DPH5, DPP4, DPYS, DTD1, DTNB, DTNBP1, DYNC2H1, DYNC2LI1, EARS2, EBNA1BP2, ECH1, ECHDC2, ECHDC3, ECHS1, ECPAS, EFHD1, EFR3A, EGLN1, EHD2, EHHADH, EIF2B1, EIF2B4, EIF2B5, EIF3G, EIF3K, EIF3L, EIF3M, EIF4B, EIF4EBP3, ELMO3, ELMOD2, ELOF1, ELP1, EMILIN2, EML4, ENDOD1, ENO1, ENO2, ENO3, ENOPH1, ENOSF1, ENPEP, ENPP3, ENPP5, ENSA, ENTPD5, EP300, EP400, EPB41L1, EPB41L4A, EPB41L5, EPHX2, EPM2AIP1, EPS8, ERBB2, ERCC2, ERI3, ERLIN1, ERLIN2, ERO1B, EVPL, EWSR1, EXOC2, EXOC3L4, EXOC4, EXOC5, EXOC6B, EXOC8, EXOSC10, EZR, F10, F11, F13A1, F13B, F2, F7, FAAH, FABP3, FAF1, FAM120A, FAM91A1, FARP1, FARSA, FARSB, FASTKD2, FBP1, FBXL8, FBXO17, FBXO3, FBXO38, FCN2, FCN3, FCSK, FDPS, FERMT2, FGA, FGB, FGG, FGGY, FHIP1B, FIBP, FIP1L1, FITM2, FLOT1, FLOT2, FLT4, FMO1, FN1, FN3KRP, FNBP1L, FOLR1, FPGT, FUBP3, FXR1, FZD1, GALE, GALK2, GALM, GALT, GAMT, GAS2L1, GATAD2A, GATAD2B, GATD1, GATM, GBA2, GBA3, GCHFR, GCLC, GDAP1, GDI1, GEMIN4, GEMIN5, GET4, GGT1, GGT7, GHDC, GID8, GIGYF1, GIGYF2, GIMAP8, GIPC2, GK, GLB1L, GLO1, GLOD4, GLYATL1, GLYR1, GMPR2, GMPS, GNA11, GNG12, GNL1, GNPDA2, GOLGA5, GOLGA7, GOT1, GPALPP1, GPHN, GPI, GPR180, GPS1, GPT, GPX4, GRB10, GRB7, GRHPR, GSR, GSS, GSTCD, GSTM2, GSTM4, GSTP1, GTF2A1, GTF2I, GTF3C1, GTF3C2, GTF3C4, GTF3C5, GUCY1A1, GYS1, H6PD, HAAO, HACE1, HACL2, HDAC6, HDGF, HDHD2, HEATR5B, HEBP2, HEXIM1, HGD, HINT3, HIP1, HIP1R, HMGCL, HMOX1, HNF1A, HNMT, HNRNPD, HNRNPF, HNRNPH2, HNRNPH3, HNRNPK, HNRNPL, HNRNPM, HNRNPU, HOOK1, HOOK3, HP1BP3, HPCAL1, HPF1, HPN, HS1BP3, HSBP1, HSD17B11, HSD17B12, HSD17B14, HSD17B4, HSDL2, HSPA12B, HSPBP1, HTRA1, HTT, HUWE1, HYI, IAH1, ICAM2, IDE, IDNK, IFIT3, IFIT5, IFT122, IFT140, IFT70A, IGF1R, IGFALS, IGLL5, IGSF8, IL6ST, ILF2, ILF3, ILK, IMPA1, IMPA2, IMPACT, INF2, INPP5A, INSR, INTS1, INTS13, INTS3, INTS9, IPO4, IPO9, IRF2BP2, ISLR, ISOC1, ITCH, ITGA1, ITGA6, ITIH4, ITPK1, ITPRID2, IVD, IVNS1ABP, JCHAIN, JUP, KANK1, KANK2, KANK3, KBTBD11, KCMF1, KCNJ15, KDSR, KHDRBS1, KHK, KHSRP, KIF12, KIF13B, KIFBP, KLHL36, KPNA1, KYAT1, L2HGDH, LAMA1, LAMA5, LAMB2, LAMB4, LAMC1, LAMP2, LANCL1, LAS1L, LBP, LCLAT1, LDAH, LDHA, LDHD, LEMD3, LGALS2, LIG3, LIMD1, LIN7A, LLGL2, LMF2, LMNA, LMNB2, LMO7, LMTK2, LPP, LRATD2, LRBA, LRP2, LRRC1, LRRC14, LRRC40, LRRC47, LRRC57, LRRC8C, LRRFIP2, LRRK2, LRSAM1, LTA4H, LUC7L2, LUC7L3, LZIC, LZTFL1, MAD1L1, MAD2L1BP, MAGOH, MAN2C1, MAOB, MAP2K4, MAP2K6, MAP7, MAPK1, MAPK3, MAPT, MARCHF2, MAT2A, MAT2B, MATR3, MBLAC2, MCF2L, MCM2, MCRS1, MDC1, MDN1, MEAK7, MECP2, MED24, MED4, METTL9, MGLL, MGST2, MIA2, MICAL3, MID1, MIF, MIGA1, MIOS, MLEC, MLYCD, MME, MMS19, MMUT, MOB2, MOCS3, MON2, MPC2, MPI, MPST, MRI1, MROH1, MRPL22, MRPL44, MRPL50, MRPS35, MRPS9, MS4A6A, MSH2, MSH6, MSI2, MSRA, MSRB2, MT-ND4, MTAP, MTCH1, MTFP1, MTFR1L, MTHFD1, MTHFR, MTMR10, MTMR11, MTMR12, MTMR2, MTMR6, MTMR9, MTOR, MTR, MTREX, MYEF2, MYG1, MYO19, MYO1C, MYO5C, MYO6, MYO7B, MYO9A, MZT2B, NAPRT, NARS2, NAT1, NAT8, NAXD, NBAS, NBEA, NCDN, NCF1, NCK1, NCOA5, NCOR1, NDRG1, NDRG2, NEBL, NECAP1, NEDD4, NEDD4L, NELFA, NELFB, NELFE, NF1, NFIA, NFIB, NFIC, NFKB2, NFRKB, NFXL1, NHEJ1, NHERF1, NHERF2, NID1, NIF3L1, NIPSNAP1, NIT1, NMNAT1, NMNAT3, NMT2, NOC3L, NOL11, NOL3, NOLC1, NOP58, NOP9, NOSTRIN, NPEPL1, NPR3, NPRL3, NRAS, NRBP2, NRF1, NRIP2, NRM, NRP2, NSDHL, NSL1, NT5C, NTN4, NUDT14, NUDT15, NUDT16L1, NUDT2, NUDT9, NUMA1, NUMB, NUP133, NUP155, NUP214, NUP58, NUP62, NUP85, OARD1, OBSL1, OPLAH, ORC5, OSBP, OSBPL1A, OSBPL8, OSBPL9, OSCP1, OXSR1, PACSIN3, PAF1, PAFAH1B1, PAFAH2, PAICS, PAK1, PAK4, PALM3, PALS1, PANK4, PARD6B, PARK7, PARP9, PATJ, PBLD, PCBD2, PCBP1, PCBP2, PCID2, PCIF1, PCK1, PCNT, PCYOX1, PDF, PDK2, PDK4, PDXP, PDZK1, PEBP1, PECR, PEF1, PEX5, PFDN4, PFKL, PFKM, PFKP, PGAM1, PGK1, PGK2, PGM1, PGPEP1, PGRMC1, PHAF1, PHC2, PHF1, PHF10, PHKA2, PHKB, PHKG2, PHLDB2, PHPT1, PHYH, PHYHIPL, PHYKPL, PICALM, PIGS, PIGX, PIK3C2A, PIN1, PITPNB, PITPNC1, PKD2, PKLR, PKM, PKN2, PKP2, PKP4, PLA2G4A, PLCB1, PLEKHA1, PLEKHA2, PLEKHA6, PLEKHA7, PLG, PLIN2, PLPBP, PLPP3, PLPP6, PLSCR3, PLSCR4, PLTP, PLVAP, PLXNB2, PM20D2, PMM1, PMVK, PNP, PNPLA2, PNPO, POFUT1, POGLUT3, POGZ, POLG2, POLR1C, POLR1D, POLR2A, POLR2B, POLR3F, POMT1, PPFIA1, PPFIBP1, PPIE, PPIL4, PPL, PPM1A, PPM1F, PPM1L, PPP1R10, PPP1R21, PPP1R3G, PPP2R1A, PPP2R5B, PPP2R5C, PPP4R1, PPP4R2, PPP6R3, PPT1, PRDX2, PRKAA2, PRKAB1, PRKACA, PRKACB, PRKAG1, PRKAR2A, PRKCI, PRKCZ, PRMT5, PRPF38A, PRPF38B, PRPF39, PRPS1, PRPS2, PRPSAP2, PRR14, PRRC2C, PRUNE1, PRUNE2, PRXL2A, PRXL2B, PSIP1, PSMB3, PSMB7, PSMD11, PSMD12, PSMD7, PSMD9, PSMF1, PTAR1, PTCD3, PTEN, PTGR1, PTGR2, PTK2, PTMS, PTPN13, PTPRA, PTPRG, PTPRK, PTPRM, PTPRS, PTPRU, PTX3, PURA, PUS7, PWP1, PYGB, PYM1, PYROXD2, QNG1, QPRT, QRICH1, QSOX1, QTRT2, RAB11B, RAB11FIP2, RAB11FIP3, RAB11FIP5, RAB13, RAB14, RAB19, RAB1A, RAB1B, RAB21, RAB2B, RAB36, RAB38, RAB3GAP2, RAD23B, RAD50, RAI14, RALB, RALGAPA1, RALGAPB, RANBP10, RAPGEF2, RAPH1, RASAL1, RASIP1, RAVER1, RBBP9, RBM17, RBM26, RBM47, RBP5, RBP7, RBPMS, RCOR3, RDH10, REEP3, RELCH, RERG, RETREG2, RFC1, RGN, RHOB, RHPN2, RIPK1, RIPK4, RIPOR1, RMDN2, RMDN3, RNASEL, RNF170, RNF2, RNF20, RNF214, RNH1, RNLS, RNPEP, RPA3, RPE, RPL13A, RPL6, RPL7L1, RPRD1A, RPRD2, RPS29, RPS3A, RPS5, RPS6, RRP1, RSF1, RTKN, RTN4, RUFY1, RUFY2, RXRB, SAA1, SAFB2, SAMM50, SAP18, SARAF, SBF2, SCCPDH, SCGN, SCLY, SCRIB, SCRN1, SCRN2, SCRN3, SEC16A, SEC24C, SEC62, SELENBP1, SEMA5B, SENP3, SEPHS1, SEPHS2, SEPSECS, SEPTIN9, SERPINE1, SERPINF2, SETD3, SF3A1, SF3A2, SFXN2, SH3BGRL2, SH3BP2, SH3BP4, SH3BP5L, SHANK2, SHANK3, SHMT1, SHMT2, SHPK, SIPA1L3, SIRT5, SLC12A2, SLC1A1, SLC22A11, SLC25A1, SLC25A16, SLC25A17, SLC25A30, SLC25A4, SLC27A1, SLC27A2, SLC27A3, SLC28A1, SLC2A2, SLC33A1, SLC35A3, SLC35B4, SLC39A11, SLC3A1, SLC44A2, SLC44A3, SLC4A1AP, SLC4A4, SLC4A7, SLC5A12, SLC67A1, SLC6A12, SLC6A13, SMAD2, SMAD3, SMAP1, SMARCA1, SMARCA5, SMARCC2, SMARCD2, SMC3, SMIM1, SMPD4, SMYD3, SMYD5, SNRNP27, SNRPC, SNRPD1, SNTB1, SNX27, SNX29, SNX30, SNX4, SNX7, SOD1, SORL1, SORT1, SOWAHC, SPAG7, SPAG9, SPATA18, SPNS1, SPP2, SPR, SPTAN1, SPTBN1, SPTLC3, SREK1, SRRT, SSB, SSH3, SSU72, STAG1, STAG2, STAMBP, STARD10, STAT5B, STAT6, STK17B, STMN1, STRIP1, STS, STX12, STX3, STXBP3, SUFU, SUGCT, SUGP2, SUN1, SUN2, SUPT16H, SUPT5H, SUPT6H, SUPV3L1, SURF1, SYNE1, SYNE2, SYNM, SYPL1, TAF6, TALDO1, TAOK2, TARDBP, TARS3, TATDN3, TBC1D17, TBC1D23, TBC1D4, TBCK, TBL1X, TBL1XR1, TCEA1, TCEA3, TDRP, TEAD1, THEM6, THNSL2, THOC1, THOC5, THOC7, THSD7A, THTPA, TIAL1, TIMM22, TJP2, TKFC, TLR3, TM4SF18, TM7SF2, TMED2, TMED4, TMEM132E, TMEM135, TMEM14C, TMEM168, TMEM192, TMEM201, TMEM222, TMEM245, TMEM94, TMLHE, TMPO, TMT1A, TMTC3, TMX4, TOLLIP, TOM1, TOM1L1, TOMM70, TPCN1, TPI1, TPP2, TPPP, TPR, TRAPPC8, TRIM2, TRIM28, TRIM4, TRIOBP, TRIP10, TRIP6, TRMT1L, TRMT9B, TRPV4, TSC1, TSC2, TSC22D4, TSLIG3C, TSN, TSPAN6, TSPAN9, TSR1, TSR2, TSTD1, TTC21B, TTC27, TTC28, TTC38, TTC39A, TTC5, TUBB, TUBB3, TUBB4A, TUBGCP4, TXN, U2SURP, UACA, UAP1L1, UBE3A, UBE3B, UBE4A, UBE4B, UBR1, UBR2, UBR7, UCHL5, UFM1, UFSP2, UGT1A6, UGT1A9, UGT2A3, UGT2B7, UHRF2, UNC119B, UNK, UPB1, UQCR11, USO1, USP19, USP48, USP5, USP8, VAC14, VAMP2, VAMP3, VASN, VAT1, VEZF1, VIPAS39, VPS13A, VPS25, VPS26A, VPS26C, VPS28, VPS33B, VPS35L, VPS37C, VPS4A, VPS4B, VPS50, VPS52, VPS54, VSIG4, VTN, WASHC3, WASHC4, WASHC5, WBP2, WDFY3, WDR11, WDR12, WDR13, WDR20, WDR24, WDR35, WDR45, WDR48, WDR5, WDR54, WDR59, WDR81, WDR91, WIPF2, WRNIP1, WWOX, XAB2, XPNPEP1, XPO4, XPO5, XRCC1, XRCC6, XYLB, YAP1, YLPM1, YTHDF1, YTHDF3, YWHAE, YWHAQ, ZBTB20, ZC3H18, ZER1, ZFYVE19, ZHX2, ZMYND8, ZNF148, ZNF185, ZNF512, ZNF638, ZNRD2, ZYG11B

Column: 41467_2022_29577_MOESM6_ESM.xlsx-Transcription_factor_activity-TF
Caption: tissues, 7,267 proteins detected in >25% of the patients were further analyzed (Supplementary Data **3**)  Supplementary Data 3
Genes (106): AR, ATF1, ATF2, ATF4, ATF6, BACH1, CEBPA, CEBPB, CEBPD, CREB1, CTCF, E2F1, E2F3, E2F4, EGR1, ELK1, EPAS1, ERG, ESR1, ESR2, ETS1, ETS2, ETV4, FLI1, FOS, FOSL1, FOXA1, FOXM1, FOXO1, FOXO3, FOXO4, FOXP1, GATA1, GATA2, GATA3, GLI2, HIF1A, HNF1A, HNF4A, HSF1, IRF1, IRF2, IRF8, IRF9, JUN, JUND, KLF4, LEF1, MITF, MYB, MYC, MYCN, NFE2L2, NFIC, NFKB1, NFKB2, NFYA, NFYB, NR2F2, NR3C1, NRF1, PGR, POU2F1, PPARA, PPARG, PRDM14, RARA, RELA, RELB, RFX5, RFXANK, RFXAP, RUNX1, RUNX3, RXRA, SMAD3, SMAD4, SOX2, SP1, SP3, SPI1, SREBF1, SREBF2, SRF, STAT1, STAT2, STAT3, STAT5A, STAT5B, TAL1, TCF3, TCF4, TCF7L2, TFAP2A, TFAP2C, TFDP1, TP53, TWIST1, USF1, USF2, VDR, WT1, YY1, ZBTB33, ZEB1, ZNF263

Column: 41467_2022_29577_MOESM10_ESM.xlsx-Fig_1c-Mutation_frequency
Genes (10): BAP1, FSIP2, KDM5C, MTOR, NBPF9, PBRM1, PCLO, SETD2, USH2A, VHL

Column: 41467_2022_29577_MOESM10_ESM.xlsx-Fig_2g-gene
Genes (172): ABHD14B, ABHD5, ABHD6, ACAA1, ACOX2, ACY1, AMT, ANKRD28, ANO10, APEH, APPL1, ARF4, ARIH2, ARL6IP5, ARL8B, ARPC4, ATG7, ATP2B2, ATRIP, AZI2, BRK1, BTD, C3orf38, CAMK1, CAPN7, CCDC51, CDCP1, CGGBP1, CHCHD4, CHDH, CLASP2, CLEC3B, CMC1, CMTM6, CNOT10, CRBN, CRELD1, CRTAP, CTNNB1, CYB561D2, DAG1, DCP1A, DHX30, DYNC1LI1, EIF1B, EIF4E3, ELP6, EMC3, EOGT, EPM2AIP1, EXOG, EXOSC7, FBLN2, FGD5, FHIT, FLNB, FYCO1, GBE1, GLB1, GLT8D1, GMPPB, GNAI2, GNL3, GOLGA4, GORASP1, GPD1L, GPX1, HIGD1A, IL5RA, IMPDH2, IQSEC1, ITGA9, ITIH1, ITIH3, ITIH4, ITPR1, JAGN1, LAMB2, LARS2, LIMD1, LMCD1, LRRFIP2, LSM3, LTF, LZTFL1, MANF, MAP4, MAPKAPK3, MKRN2, MLH1, MRPS25, MST1, MTMR14, MYD88, NBEAL2, NCKIPSD, NDUFAF3, NGLY1, NISCH, NT5DC2, NUP210, OSBPL10, OXSM, OXSR1, P4HTM, PBRM1, PDCD6IP, PDE12, PDHB, PLCD1, PLXNB1, PPP4R2, PRKAR2A, PRKCD, PSMD6, PTPN23, PTPRG, PXK, QRICH1, RAB5A, RBM15B, RBM5, RBM6, RFT1, RFTN1, RHOA, RNF123, RPL14, RPL15, RPL29, RPL32, RPSA, RRP9, SACM1L, SEC13, SETMAR, SLC25A20, SLC4A7, SLMAP, SMARCC1, SNRK, SPCS1, STAB1, STT3B, SUCLG2, SUMF1, TAMM41, TASOR, TBC1D5, TEX264, TGFBR2, THOC7, THUMPD3, TKT, TMEM43, TMF1, TMPPE, TOP2B, TREX1, TRNT1, TWF2, UBA3, UBA7, UBP1, UQCC5, UQCRC1, USP19, USP4, WDR48, WDR82, XPC, XYLB

Column: 41467_2022_29577_MOESM10_ESM.xlsx-Fig_4k-HPA_IHC_staining_score_Frequency
Genes (27): AHNAK2, ALOX5, APBB1IP, APOBEC3C, APOBEC3G, CA9, FCGR1A, FMNL1, HAPLN1, HAPLN3, IL4I1, INPP5D, ITGAX, KCNAB2, LCP2, LOXL2, MCM2, MSR1, NNMT, PARVG, PLIN2, PLOD2, RASAL3, SLC16A3, SLC2A3, TRPV2, VAV1

Column: 41467_2022_29577_MOESM10_ESM.xlsx-Fig_5h-NAME; 41467_2022_29577_MOESM10_ESM.xlsx-Fig_5h-GS_br_follow_link_to_MSigDB
Genes (30): AR, BACH1, CEBPB, CREB1, E2F1, E2F4, EGR1, EPAS1, ETS1, FOXP1, HIF1A, IRF1, JUN, MYC, NFKB1, RELA, RFX5, RUNX1, SMAD3, SP1, SPI1, STAT1, STAT2, STAT3, TFAP2A, TP53, USF1, USF2, VDR, YY1

Column: 41467_2022_29577_MOESM10_ESM.xlsx-Fig_5p-Symbol; 41467_2022_29577_MOESM8_ESM.xlsx-drug_targets-Symbol
Caption: We used ESTIMATE**5**  Supplementary Data 5
Genes (19): ARL6IP5, CASP1, CPOX, CYBB, F2, HM13, IL4I1, LYN, MPO, NAMPT, P4HA1, P4HB, PLG, PLOD3, PON2, PPME1, SLC16A3, STIM1, TFRC

Column: 41467_2022_29577_MOESM8_ESM.xlsx-GP1_proteins-GP1_up-regulated_proteins
Caption: We used ESTIMATE**5**  Supplementary Data 5
Genes (640): AACS, AAK1, AAMP, ABCC1, ACAP1, ACBD3, ACP2, ACSL4, ADA, ADAM15, ADAMTSL4, ADGRE2, ADISSP, AGFG1, AIF1, AKAP13, ALG3, ALOX5, ALOX5AP, ALYREF, AMPD3, ANGPTL4, ANKLE2, ANKRD22, ANXA2, APBB1IP, APMAP, APOBEC3C, APOE, APOL2, ARFGEF3, ARGLU1, ARHGAP18, ARHGAP25, ARHGAP30, ARHGAP4, ARHGAP45, ARHGAP9, ARL6IP5, ARPC1B, ARPP19, ARRB2, ASNS, ATG12, ATG4C, ATP2A3, ATXN2L, AVL9, B4GALT1, B4GALT7, BASP1, BCAT1, BCS1L, BET1, BIN2, BNIP2, BPNT1, BTF3L4, C1GALT1, C1QA, C1QB, C1QC, C1R, C1S, C1orf122, C4BPA, C4BPB, C5, C5AR1, C5orf15, C7, C8B, C8G, C9, CALR, CALU, CANT1, CAPN6, CARD11, CARD9, CASP1, CASP3, CASP4, CBFB, CCDC43, CCDC88B, CCDC90B, CCNL1, CD151, CD163, CD2BP2, CD300A, CD38, CD40, CD44, CD47, CD63, CDA, CDC123, CDC27, CDCP1, CDV3, CFHR5, CHERP, CHMP4B, CHST14, CLASP1, CLEC11A, CLIC1, CLU, CNNM3, COPS7B, CORO1A, COX19, COX20, CPB2, CPOX, CPSF7, CRP, CRTAP, CSK, CTHRC1, CTSG, CTSZ, CXorf38, CYBB, CYLD, CYRIA, DAD1, DCK, DEF6, DEGS1, DERL2, DHCR24, DIABLO, DIPK2A, DLGAP4, DNAJB9, DNAJC5, DNM3, DNMT1, DOCK10, DOCK2, DOK3, DPYD, DRG1, DTX3L, DUSP12, DYNLL1, ECM1, EDC4, EDEM3, EFEMP1, EFEMP2, EFHD2, EGFR, EHBP1L1, EIF2S2, EIF3H, EIF4E3, ELOVL5, EMC2, EMILIN2, EMP3, EPS8L3, ERGIC2, ERGIC3, ERO1A, ESYT2, EVI2B, EVL, EXOC5, F13A1, F2, FABP7, FBN1, FCGR1A, FCGR2B, FCHSD1, FERMT3, FGA, FGB, FGG, FHL2, FKBP10, FKBP11, FMNL1, FNBP1, FNDC3B, FSTL1, FTSJ3, FUT8, FYB1, G3BP2, G6PD, GAL3ST1, GALNT1, GALNT2, GALNT7, GBP5, GCA, GDAP2, GLA, GMIP, GNA13, GNPTG, GOLGA3, GOLIM4, GOLPH3L, GOLT1B, GORASP1, GPX8, GRK2, GSDME, GTPBP4, GUSB, H1-3, H2AC21, HCK, HCLS1, HDLBP, HK2, HK3, HM13, HMGA1, HMGB2, HP, HSCB, HSP90B1, HTRA1, HVCN1, ICAM3, IER3IP1, IFI16, IFT25, IFT27, IGFBP3, IGLL5, IGSF8, IL18, IL4I1, IL5RA, ILKAP, IMPDH1, INHBC, INPP5D, INTS10, IPO11, IRAK4, IRF5, ISG20, ITGAM, ITGAX, ITGB2, JCHAIN, JPT1, KIAA1191, KIF21B, KIF2A, KIN, KMO, KRT14, KRT19, KRT2, KRT5, KRT9, LACTB, LBP, LBR, LCK, LCP1, LCP2, LGALS1, LGALS3, LGALS3BP, LGALS9, LMAN1, LOX, LPCAT1, LPCAT2, LPXN, LRRC25, LSM14A, LSM4, LSP1, LTF, LYAR, LYN, M6PR, MAGED2, MAGT1, MAN2A2, MANF, MAP1B, MAP3K3, MAP7D1, MAPK14, MARCKS, MBL2, MBOAT7, MCM3, MEPCE, MGAT1, MGAT2, MINDY1, MMP14, MMP9, MMRN1, MNDA, MPO, MPZL1, MRPL46, MRPS14, MS4A6A, MSMO1, MSR1, MSTO1, MTHFD1L, MXRA5, MXRA7, MXRA8, MYO1F, MYO1G, MYO9B, MZB1, NAA20, NADK, NAIP, NAMPT, NAP1L1, NAT14, NCEH1, NCF1, NCF2, NCF4, NCKAP1L, NDUFAF2, NDUFV3, NEB, NEFL, NEU1, NNMT, NOB1, NONO, NOX3, NR3C1, NRP2, NSUN4, NUCB2, NUP50, NUP93, OAS2, OGFR, OLFM4, ORM1, OSBPL3, OTUD6B, OTULINL, OXA1L, P2RX4, P3H1, P4HA1, P4HA2, P4HB, PA2G4, PADI2, PAPSS2, PARP12, PARP14, PARP16, PARVG, PBXIP1, PCNA, PCNP, PDE4D, PDIA4, PES1, PGAM5, PGD, PHLDA3, PIK3CD, PITRM1, PLBD2, PLEK, PLEKHO2, PLG, PLOD1, PLOD2, PLOD3, PLP2, PLS1, PLSCR1, PLTP, PLXNA1, PML, PMM2, PNMA2, PNPLA2, PON2, PPHLN1, PPIC, PPID, PPIH, PPIL1, PPIP5K2, PPME1, PPP1R11, PPP1R18, PPP4C, PRKCB, PRKCD, PROS1, PRPF39, PRTN3, PSAT1, PSENEN, PSME4, PSMG2, PSTPIP2, PTBP2, PTK2B, PTPRC, PTPRCAP, PTPRF, PTPRJ, PYCARD, PYCR1, PYCR2, QSOX1, RAB15, RAB3A, RAB4A, RAB4B, RAC2, RANBP1, RARRES2, RASSF2, RBCK1, RBM10, RCN1, RCN3, REEP5, REL, RER1, RFC2, RFC3, RGS19, RHBDF2, RHOG, RIN3, RIPK4, RMND5A, RNASE3, RNASET2, RNF114, RNF130, RPL12, RPL38, RPL7, RPLP1, RPS18, RPS19, RPS25, RPS26, RPS27L, RRAD, RRM1, RRP12, RRP9, RTF1, RTN1, RTN2, RTN3, RUNX1, S100A10, S100A4, S100A8, S100B, SAMD9, SASH3, SCAMP4, SDC2, SDHC, SEC14L2, SEC24D, SEC61B, SEC63, SEMA4B, SERBP1, SERPINA3, SERPINB8, SERPINE1, SERPINF2, SF3B5, SFN, SH3BP1, SKAP2, SLC15A3, SLC15A4, SLC16A1, SLC16A3, SLC1A5, SLC25A19, SLC25A20, SLC25A3, SLC29A3, SLC2A3, SLC30A6, SLC30A7, SLC35B1, SLC38A10, SLC39A11, SLC43A3, SLC4A10, SLC4A2, SLC7A5, SLC9A1, SLC9A9, SLCO2B1, SLFN11, SLPI, SMC2, SMG8, SNW1, SPCS1, SPCS2, SPECC1, SPP1, SRPK1, SRPRB, SRPX2, SSR1, SSR3, SSRP1, STARD3NL, STAT1, STAT2, STEAP3, STIM1, STK26, STK39, STT3A, STT3B, STX11, SYK, SYNGR2, TACO1, TAF7, TAF9, TAOK3, TARS2, TBC1D2, TBCB, TBK1, TBL2, TCIRG1, TCOF1, TECR, TFRC, TGFBI, THBS3, THEMIS2, TIMM44, TLR2, TM9SF3, TMCO1, TMED3, TMED9, TMEM101, TMEM11, TMEM165, TMEM167A, TMEM198, TMEM214, TMEM259, TMEM50A, TMEM50B, TMEM65, TMEM87A, TMEM87B, TMSB10, TMSB4X, TNC, TNFAIP2, TNIK, TNPO3, TOR1AIP2, TP53I11, TPD52L2, TPST2, TRABD, TRAFD1, TRAPPC5, TRIM65, TRIM9, TRIP4, TRMT2A, TTC13, TTC39A, TTC39C, TTC5, TTI1, TXLNA, TXNDC12, TXNDC5, UBAC2, UBE2J1, UBE2O, UCHL1, UFC1, UGDH, UNC13D, USP39, UTP6, VAC14, VAV1, VKORC1, VKORC1L1, VMA21, VNN1, VNN2, VSIG4, VTN, WDFY4, XPNPEP3, XPO6, XPOT, XRN2, XTBD1, YBX1, YBX3, YDJC, YIPF3, YIPF6, ZAP70, ZC3H15, ZC3H7A, ZFPL1, ZMPSTE24, ZRANB2

Column: 41467_2022_29577_MOESM8_ESM.xlsx-GP1_proteins-GP1_down-regulated_proteins
Caption: We used ESTIMATE**5**  Supplementary Data 5
Genes (568): AASS, ABAT, ABCC6, ABCC9, ABCD4, ABCG2, ABHD6, ACAA2, ACAT1, ACE2, ACMSD, ACOT2, ACOX2, ACSM2A, ACSM2B, ACSM5, ACTR5, ACY1, ADCK1, ADCY5, ADCY9, ADGRF5, ADGRL4, ADH6, ADHFE1, ADIPOQ, AFAP1L1, AFAP1L2, AFG1L, AFMID, AFTPH, AGMAT, AGXT2, AHSP, AIF1L, AIFM2, AK9, AKR1C1, AKR7A3, AKT3, AKTIP, ALDH1A1, ALDH1L1, ALDH6A1, ALDH7A1, ALDH8A1, ALDOB, ALPL, AMDHD1, AMFR, AMN, ANK3, ANKRD49, ANO1, ANTXR1, AOC3, APBB1, ARHGAP24, ARHGAP31, ARHGEF15, ARHGEF28, ARHGEF37, ARHGEF40, ARL15, ARL6IP4, ARVCF, ASAP2, ASPA, ASPDH, ASPG, ASRGL1, ASS1, ATG2B, ATL2, ATP5IF1, ATP5MJ, ATP9B, ATXN3, AUH, BAG5, BBOX1, BBS1, BBS2, BDH2, BHMT, BHMT2, BIN3, BORCS8, BPHL, BTNL9, C12orf57, CA1, CA4, CAMSAP1, CAMSAP2, CAPN5, CASKIN2, CBR4, CCDC28A, CD34, CD36, CDC42BPG, CDH1, CDH16, CDS1, CELF4, CENPV, CEP135, CEP97, CFAP36, CHDH, CKB, CLDN5, CLEC14A, CLMN, CLN6, CLTRN, CMA1, CNKSR3, COA4, COBLL1, COL4A1, COX4I2, COX6C, COX7A2, COX8A, CPA3, CPQ, CRIP1, CRMP1, CRYL1, CRYM, CTIF, CTNNA2, CYGB, CYP4X1, CYSTM1, DAAM2, DAB2IP, DCAF5, DDC, DDHD2, DDO, DDX31, DDX54, DHRS11, DHRS3, DHX30, DHX40, DIP2A, DIP2C, DMAC2L, DMGDH, DNMBP, DNPH1, DOCK6, DPYS, DTNA, DTNB, DYNC2H1, DYNC2I2, DYNC2LI1, ECHDC2, ECHDC3, ECSCR, EDNRA, EFCAB7, EFNB2, EHHADH, EIF3F, ENDOG, EPB41L1, EPB41L4A, EPB41L5, EPHX2, EPM2AIP1, ERG, ETFRF1, EXOC3L2, EXOC3L4, EXOC6B, EXOG, FAAH, FABP4, FAHD1, FAM185A, FARP1, FARP2, FBP1, FBXO21, FBXO38, FER, FERMT2, FHIP1B, FLRT3, FLYWCH2, FMO1, FRAS1, FTCD, FUOM, G6PC3, GAB1, GALNT11, GAMT, GAS2L1, GASK1B, GATM, GBA3, GDPD1, GFOD2, GIPC3, GLB1L2, GLCE, GLO1, GLYAT, GLYATL1, GMPR, GMPR2, GOLGA1, GPALPP1, GPHN, GPT, GRB10, GRHPR, GSTA1, GSTA3, GSTM3, GSTT1, GSTZ1, GTF2A2, GUCY1A2, GUF1, HACE1, HAO2, HBZ, HDAC5, HHAT, HMBS, HMGCS2, HMGN5, HP1BP3, HSD11B2, HSDL2, HSPA12B, HSPB2, IDNK, IGF1R, IL6ST, IMPA2, INPP4B, INPP5A, INPP5F, IQSEC1, IRF6, ITGA7, ITGA8, ITIH1, JAM2, KANK3, KCNJ15, KCP, KDR, KGD4, KIF12, KIF13A, KIFC3, KLHDC7A, KLHL22, KMT2A, KYAT1, L2HGDH, LAMA2, LAMB4, LDHD, LDLRAP1, LHFPL6, LIMCH1, LIMD1, LIN7A, LLGL2, LPIN2, LRP2, LRRC1, LRRC14, LRRC19, LRRC32, LRRC41, LRRC8A, LZTS1, MACC1, MAN2C1, MAP7, MAPDA, MAPK8, MAPT, MARCKSL1, MCC, MCF2L, MDC1, MED10, MED20, MERTK, METAP1D, METTL14, MFAP2, MIA2, MIMS1, MMGT1, MPC1, MPDZ, MPP7, MRPS33, MSRA, MT-ATP6, MT-CO1, MTMR11, MTURN, MYO7A, MYO9A, MZF1, MZT2B, NAGLU, NAT8, NCKIPSD, NCOA7, NDRG2, NDST1, NDUFA7, NDUFB9, NEBL, NFASC, NFATC1, NFIB, NGFR, NHERF2, NID1, NIPSNAP3B, NOP14, NOSTRIN, NOTCH3, NOVA2, NPR3, NR2F2, NSL1, NSMCE3, NSMCE4A, NTN4, NUBPL, NUDT12, NUDT14, NUDT8, ODF2, OGDHL, OR4C16, OXCT1, P2RY8, PACS2, PALM, PALM3, PALMD, PAPLN, PCCB, PCK1, PCK2, PCNT, PDE5A, PDF, PDLIM2, PDZK1, PEAK1, PEBP1, PECR, PEX1, PEX11G, PGM5, PHACTR4, PHYH, PHYHD1, PHYHIPL, PI16, PIK3CA, PIPOX, PITPNC1, PKP4, PLA2G4C, PLAC9, PLAT, PLCB1, PLCD1, PLCL1, PLEKHA7, PLGRKT, PLIN2, PLPP1, PLPP3, PLVAP, PLXDC1, PLXNB1, PNPLA4, POLG2, POMT1, PPFIBP2, PRKAR2B, PRKCZ, PRKD1, PRR14, PRRC2A, PRUNE2, PSPH, PTAR1, PTGR3, PTPN13, PTPRA, PTPRB, PTPRG, PTPRS, PTPRU, PYROXD2, QPRT, RAB11FIP2, RAB11FIP3, RAB19, RAB3IL1, RABIF, RALGAPA1, RAP1GAP, RAPGEF2, RASAL2, RASIP1, RBM25, RBP4, RBP7, RBPMS2, RCBTB2, RECK, REEP3, RETSAT, RGCC, RGL2, RGN, RILP, RIOX1, RNLS, ROGDI, RPL35, RUFY2, S1PR1, SARDH, SAT2, SCLY, SCRN3, SDR39U1, SELENON, SENP3, SENP7, SEPSECS, SESTD1, SFXN2, SH3BGRL2, SHANK3, SHMT1, SHROOM2, SHROOM4, SIGIRR, SIPA1L2, SLAIN2, SLC12A2, SLC17A3, SLC22A11, SLC22A2, SLC22A5, SLC25A30, SLC25A42, SLC27A2, SLC28A1, SLC2A8, SLC3A1, SLC44A3, SLC4A1, SLC5A1, SLC5A10, SLC5A12, SLC6A12, SLC6A13, SLC6A19, SLCO2A1, SLFN12L, SLIT3, SMIM1, SMIM24, SMUG1, SNTA1, SNX13, SOWAHC, SP3, SPATA18, SPTLC3, SRBD1, STAP2, STON2, STX17, STXBP1, SUFU, SUGCT, SUSD2, SZT2, TANC1, TATDN3, TBC1D4, TDRP, TEAD1, TEK, TGFBR2, THNSL2, THSD7A, THY1, TIMM10B, TIMM21, TINAG, TLE5, TM4SF18, TMEM102, TMEM132E, TMEM94, TMOD2, TNRC6B, TNS2, TPPP, TRAPPC8, TRIM2, TRMT5, TRMT9B, TRMU, TRPV4, TSC1, TSC2, TSLIG3C, TSPAN33, TTC28, TTC39B, TUBA8, UGT2A3, UGT2B4, UGT2B7, UGT8, UHRF2, UNC13B, UNC5B, UNK, UQCC5, UQCRQ, VAV2, VEZF1, VIL1, VPS13D, VWA1, WDR20, WDR24, WWC1, WWC3, WWOX, XYLB, ZC3H18, ZDHHC13, ZER1, ZMYND11, ZNF185, ZSCAN18
